Source: Rummagene, which extracts columns of genes from supplementary tables. Genes are given as human symbols even where the study used another organism, and not in the table's order.

Genes (53): AATF, ABLIM3, AMPD2, ARL10, ASTE1, ATP13A2, ATP5F1E, AUNIP, BMP6, CAT, CD109, CD58, CLIP1, COTL1, CYBA, DUSP23, ENO3, EOGT, FMC1, FZD8, GALNT14, GSDME, HLA-E, ICAM1, IL1RAP, IRAK4, KCNK5, LY6E, MARK3, MLST8, MOCOS, MYBBP1A, NFE2L3, NSG2, PAPPA, PPP1R13B, PRICKLE1, PRXL2A, PTPRM, PYCARD, SFRP4, SH2B3, SORD, SSBP4, STAT4, STBD1, TC2N, THBS1, TMEM14A, TRIM59, ZNF354B, ZNF512, ZP3
Column: pone.0077309.s008.xls-Onco_vs_All_RCC-SYMBOL
Caption: and unmethylated in oncocytoma. Sixty genes were hypermethylated in oncocytoma but unmethylated in RCC (**Table S6**)  Genes differentially hypermethylated in oncocytoma. Column F Mean b-value_meth = mean of b-values from oncocytomas with hypermethylation only. Column G Delta b-value = difference between mean b-value of oncocytomas with hypermethylation only and mean b-value of comparison tumor type.(XLS)  Click here for additional data file

Genes (100): AATF, ABCA3, ABLIM3, ADAMTSL4, APRT, ARL10, ASTE1, ATF6, ATP13A2, AUNIP, BSDC1, CAV1, CD109, CD200, CDCA7L, CDK5R2, CLIP1, COL23A1, COTL1, CYB561, CYBA, DDHD1, DDX5, DUSP2, DUSP23, DYNC1LI2, EHD2, EIF5A2, ENO3, F3, FAM177A1, FBP1, FMC1, FSIP1, GALNT14, GCAT, GLI4, GON4L, GSDME, GYPC, ICAM1, IL1RAP, KCNK5, LENG8, MAP6D1, MARK3, MCM6, MIEN1, MLST8, MLX, MOCOS, MTERF2, MYBBP1A, NENF, NFE2L3, NPM3, NR1H2, NSG2, NSUN5, NXN, OS9, OSER1, PAPPA, PBK, PDXK, PHLDA2, PLCB1, PNPT1, PPHLN1, PPP1R13B, PRICKLE1, PRXL2A, PSMC2, PTP4A1, PTX3, PXDC1, PYCARD, REEP2, RNF26, SFRP4, SH2B3, SHCBP1, SSBP4, ST8SIA4, STAT4, SYF2, TALDO1, TBC1D16, TC2N, TK1, TLL1, TMEM101, TMEM80, TNFSF9, TOMM20L, UBE2J1, WWP2, ZNF12, ZNF354B, ZNF512
Column: pone.0077309.s008.xls-onco_vs_ccRCC-SYMBOL

Genes (210): AATF, ABCA3, ABCC8, ABCG2, ABHD8, ABLIM3, ACY3, ADAM11, ADAM15, ADAMTSL4, AFAP1, AFG3L2, AIP, ALDH2, AMPD2, ANXA2, ARFGAP1, ASTE1, ATP13A2, ATP5F1E, AUNIP, BANK1, BCAT1, BMP6, BMPER, BSDC1, C1QTNF5, CAT, CAV1, CAVIN3, CD109, CD200, CD58, CDCA7L, CEP15, CFAP52, CHRNB1, CLUL1, CMTM4, COTL1, COXFA4L3, CTSZ, CYBA, DAW1, DBNDD2, DCDC2, DGKG, DHRS3, DKKL1, DLX4, DNAJC7, DNM3, DNTTIP1, DPP8, DUSP2, DUSP23, DUSP5, EIF5A2, ENO3, ERBB2, ERCC2, FARP1, FBP1, FHIP1B, FKBP7, FMC1, FRMD5, FSIP1, FTH1, GABRB1, GALNT14, GCNT1, GET4, GJB3, GLI4, GOLGA5, GPD1L, GPR157, GPR68, GRB10, GRIA2, GRP, GSDME, GTF3C6, GUK1, GYPC, H2AC12, H2AC8, HAAO, HDAC10, HLA-E, HNRNPU, ICAM1, IL1RAP, INA, IRAK4, ISYNA1, JAKMIP1, KCNK5, KLK7, KRT7, LENG8, LHPP, LOXL4, LRRC56, LY6E, MAFK, MAP6D1, MARK3, MARVELD1, MCF2L2, MED4, MEIS2, MFSD2A, MLST8, MLX, MRPL16, MT1H, MTHFD2, MYB, MYBBP1A, NCS1, NEBL, NEFM, NFE2L3, NOC3L, NOS1, NPB, NRDE2, NSG2, NSUN5, NXN, OLFM1, OTUB2, PAPOLG, PARM1, PBX4, PDLIM2, PLEC, PPL, PPM1F, PPP1CA, PPP1R13B, PPP2R5A, PRRG4, PRXL2A, PTH2R, PTPRO, PWWP2B, PXDC1, PYCARD, RALGDS, RASSF5, RGS10, RNASEH2C, RNLS, RPUSD1, SCLY, SERPINB1, SFRP4, SH2B3, SIPA1, SKAP1, SLC26A11, SLC39A3, SLC60A1, SNAI1, SORD, SPG11, SPINT2, SSBP4, ST8SIA1, STAT4, STBD1, STOM, SYN2, TACC1, TALDO1, TC2N, THBS1, THRB, TK1, TMED3, TMEM101, TMEM121B, TMEM38A, TMEM44, TMEM80, TNFRSF10D, TNFRSF13C, TNFRSF1B, TNFSF9, TRIM59, TRPA1, TRPC4AP, TSPAN15, TUBB3, TYW3, UBE2J1, UBXN10, UPK3A, VGLL2, ZFP37, ZMYND12, ZNF354C, ZNF365, ZNF512, ZNF562, ZP3, ZSCAN12
Column: pone.0077309.s008.xls-Onco_vs_pRCC-SYMBOL

Genes (74): ABCC8, ACOT7, ADAM11, AFG3L2, AKAP12, AMDHD2, ASTN2, ATP1A1, ATP5F1E, BARD1, CAT, CD58, CDH13, CHAF1B, CLDN11, COA7, EIF4G1, ERGIC3, FAM3C, FLT4, FMC1, FOXD1, FZD8, H1-5, HDAC10, HOXB13, HPDL, IMPACT, KDELR1, KLK7, LRRTM1, MFSD2A, MLST8, MTBP, MTERF2, NDE1, NKX2-1, NPB, NSG2, NUP155, NXN, OLIG2, OSER1, PAPPA, PDX1, PHLDA2, PIK3C3, PPL, PPP1R9A, PPT1, PRKCH, RAB26, RAC2, RAD18, RNLS, SELENON, SIPA1, SMARCAD1, SNCB, SORD, SPAG17, SPG11, SRSF7, STEAP4, TBX5, TMEFF2, TMEM14A, TUBB2A, UBE3C, WWP2, ZNF562, ZNF615, ZNF681, ZSCAN12
Column: pone.0077309.s008.xls-Onco_vs_chrRCC-SYMBOL

Genes (466): AACS, ABHD2, ACOT2, ACOT4, ACTA1, ACTG1, ACTL6B, ACTN2, ADAM23, ADAMTS14, ADAMTS15, ADAMTS18, ADCY1, ADRB3, AEBP1, AKT1, ALDH1A2, ALDH1A3, ALKAL1, ALPL, AMIGO2, APLP1, ARF5, ARHGAP24, ARHGEF7, ARL8B, ARPC5, ATP10A, ATP5MC2, AXIN1, BAALC, BCKDK, BDKRB2, BFAR, BIK, BMP7, BMPR1B, BNC1, BOD1, BRD4, BRD8, BRINP2, BRIP1, BTG4, C14orf132, C6orf118, CA7, CABP7, CADPS, CALCA, CARTPT, CBFA2T2, CBLN4, CCDC181, CCDC3, CCDC63, CD82, CD8A, CDH8, CDO1, CFAP100, CH25H, CHAT, CHGB, CHN1, CHRNA3, CHST8, CIDEA, CKB, CLGN, CNTN1, CNTNAP2, COL11A1, COL12A1, COL14A1, COL5A3, COL6A2, COLEC12, COMP, CPNE5, CPNE7, CPT2, CRABP1, CRABP2, CRISPLD1, CSGALNACT2, CTNNA2, CTNND2, CTSF, CUX2, CYB561A3, CYP24A1, CYP4X1, CYYR1, DAB1, DAB2IP, DBN1, DDX27, DGKE, DHX34, DIRAS1, DKK2, DKK3, DLX3, DMAP1, DMRT1, DMRT3, DPH1, DPYS, DPYSL4, DPYSL5, DRD1, DRD5, DSC3, DSCAML1, DTWD1, DUSP4, EBF3, EDIL3, EDN3, EDNRB, EFNB3, ELAVL3, EPB41L4B, EPHA10, EPHA8, EPHX4, ERBB4, EYA4, FABP3, FAM3B, FBXL13, FBXL16, FERD3L, FEZ1, FEZF2, FGF10, FGF19, FGF3, FGF4, FN1, FOXA2, FOXB1, FOXE1, FOXG1, FOXQ1, FST, FUT4, FUT9, FXYD6, FZD10, FZD2, GABRA2, GAL3ST3, GALNT4, GALR1, GAS6, GAS7, GATA3, GCA, GDF7, GDPD5, GEMIN5, GFRA3, GGH, GLP1R, GLRB, GLT8D2, GNA11, GNG13, GNG8, GPATCH4, GPC5, GPR153, GPR37, GPR78, GPR83, GREM1, GRIK1, GRIN2B, GRM1, GRM3, GRM6, GSC, GSC2, GSTM2, GSX1, GUCY1A2, H2AC16, H2BC26, H3C8, H4C11, H4C12, H4C6, HAPSTR1, HBA1, HBA2, HBQ1, HCN1, HCN2, HCN4, HCRTR2, HDGF, HHEX, HHIP, HHIPL1, HOXA11, HOXA9, HOXB5, HOXB8, HOXC13, HOXC8, HOXD13, HOXD8, HOXD9, HTR4, IGF2BP1, INHBB, INKA1, IRF8, IRX4, ITPKB, JAM2, JAM3, JPH3, KCNA4, KCNC4, KCNG1, KCNIP3, KCNJ3, KCNJ8, KCNK17, KCNN2, KCNQ1, KCNQ5, KDR, KHDC4, KHDRBS2, KIAA1191, KIF1A, KMT2C, LAMA2, LARGE1, LBX1, LETM2, LHX1, LHX5, LHX6, LIN28A, LPL, LRFN5, LRRN2, MADCAM1, MAP1B, MARK4, MATK, MCF2L, MEGF10, METTL2B, MEX3B, MICALL1, MIEN1, MKX, MLF1, MOS, MSX1, MSX2, MTERF1, MVD, MYOCD, MYOD1, NAALAD2, NAGA, NEFM, NELL1, NELL2, NES, NEUROD1, NEUROG3, NFE2L3, NKX2-8, NKX6-2, NMNAT3, NOG, NPY5R, NSG1, NSMF, NT5C1A, ONECUT2, OTOP3, OXCT1, OXR1, P2RY1, PAK2, PAK4, PALM, PANX2, PARVA, PAX7, PCDHGB4, PDE9A, PDZRN3, PENK, PGR, PHOX2A, POU2F3, POU4F1, PPM1F, PPP2CB, PPP2R1B, PRDX1, PRKAR1B, PRKG1, PRMT5, PSMC4, PTGDR, PTGER2, PTGER3, PTK7, PTPN9, PTPRN, PTPRR, PYGO1, QSOX1, RAB32, RAB3B, RACK1, RAMP1, RAMP2, RASGRF1, RASGRF2, RASL12, RAX, RBFOX1, RBM38, RBP4, RGCC, RHCG, RIPOR1, RNF121, RNF220, RPL28, RPP25, RSPO2, RSRC1, RTBDN, RWDD2B, RXRG, RYK, RYR1, SALL3, SARAF, SC5D, SCARF2, SCRT2, SCUBE3, SFRP1, SFRP2, SFRP5, SIM2, SIN3A, SIX3, SIX6, SLC13A5, SLC16A11, SLC18A2, SLC18A3, SLC25A15, SLC25A39, SLC27A6, SLC2A14, SLC32A1, SLC34A2, SLC39A8, SLC43A1, SLC5A7, SLC6A7, SLC9A3, SLIT3, SMPD3, SNAP91, SORL1, SOX1, SOX11, SOX17, SOX21, SOX8, SPAG17, SPDYA, SPSB4, SSH3, ST3GAL4, ST6GALNAC5, ST8SIA5, STAC, STAC2, STAT3, STBD1, STK24, STK35, STXBP5, SULT4A1, SV2A, SYF2, SYNCRIP, SYNDIG1, SYNGR2, SYPL1, SYT10, SYT6, SYT9, TAF13, TAL1, TBX20, TBXA2R, TCF7L1, TCFL5, TDRD7, TEKT1, TERT, TFAP2C, THOC3, TIMP2, TIMP3, TLE4, TLX3, TMC7, TMEM255B, TMPRSS2, TNFRSF10C, TNFRSF10D, TNFRSF1B, TONSL, TPM2, TRERF1, TRH, TRPC4, TSPAN15, TUBB2B, UBE2C, UBQLN4, UHMK1, UNC5A, UTF1, VCPIP1, VHL, WDR76, WFS1, WNT7A, WT1, XRN2, ZFP28, ZFP41, ZMPSTE24, ZNF135, ZNF154, ZNF274, ZNF415, ZNF454, ZNF551, ZNF560, ZNF667, ZNF677, ZNF804A, ZSCAN18, ZSWIM1
Column: pone.0077309.s006.xls-Sheet1-SYMBOL
Caption: significant for 538 probes from 497 genes hypermethylated in RCC and unmethylated in oncocytoma (**Table S4**)  Genes hypermethylated in RCC compared to oncocytoma. Column F Mean b-value_meth = mean of b-values from tumors with hypermethylation only. Column G Delta b-value = difference between mean b-value of tumors with hypermethylation only and mean b-value of 25 oncocytomas.(XLS)  Click here for additional data file

Genes (28): ABCA3, ANGPTL4, ARHGDIA, BTBD6, CD200, COL23A1, DOLK, GCN1, GLDC, GYPC, HAPSTR1, IRX5, MCM10, MCM3, NANOS1, NDUFA12, PDXK, PGAM5, PHLDA2, PTPN9, PTX3, SLC39A8, ST8SIA4, TALDO1, TMEM101, TNFSF9, TOMM20L, VIM
Column: pone.0077309.s009.xls-chrRCC_vs_ccRCC-SYMBOL
Caption: identified 61 probes from 60 genes hypermethylated in chrRCC but unmethylated in 25 oncocytomas (**Table S7**)  Genes differentially hypermethylated in chrRCC. Column F Mean b-value_meth = mean of b-values from chrRCC tumors with hypermethylation only. Column G Delta b-value = difference between mean b-value of chrRCC tumors with hypermethylation only and mean b-value of comparison tumor type.(XLS)  Click here for additional data file

Genes (113): ABCA3, ACY1, ACY3, ADAM15, ADAMTS2, AFAP1, AIP, ANGPTL4, ANXA2, BANK1, BCAT1, BTBD6, C6orf141, CAV1, CAVIN3, CBFA2T2, CD200, CEP15, CHFR, CLIP4, COL23A1, CTSZ, CXCL1, CYP24A1, DISC1, DNM3, DNTTIP1, DOC2A, DPP8, DUSP2, DUSP5, ELAVL1, EMILIN2, ENTPD8, FAM78A, FAM89A, FBP1, FLT3, FOXD2, FRMD5, FSCN1, FUT4, GALNT14, GCN1, GGH, GLDC, GRIA2, GTF3C6, GYPC, HAPSTR1, HLA-F, ICAM1, INA, INSM2, ITPR3, JAKMIP1, KCNC2, KCNJ2, KDR, LRRC56, MAFK, MAPK11, MAPK12, MCM10, MEIS2, NANOS1, NDUFA12, NEBL, NFE2L3, NRDE2, OXTR, PCTP, PDLIM1, PDLIM2, PPP1CA, PRSS12, PTPN9, PTPRO, PTPRR, PWWP2B, PXDC1, RALGDS, RASSF5, RCSD1, REEP1, RNF182, SERPINB1, SIPA1, SLC39A3, ST8SIA1, SYN2, SYPL1, TALDO1, TMEM101, TMEM121B, TMEM44, TMEM80, TNFRSF10A, TNFRSF13C, TNFSF9, TRPC4AP, TTC22, TUBB2B, TUBB3, UBE2J1, VAV3, VHL, VIM, XRCC3, ZMYND12, ZNF236, ZNF274, ZNF354C
Column: pone.0077309.s009.xls-chrRCC_vs_pRCC-SYMBOL

Genes (58): ABHD2, ACTL6B, ADAMTS15, AKT1, ANKLE1, ATP10A, BCKDK, CIDEA, CNTNAP2, COL5A3, COL6A2, COLEC12, CPNE7, CYB561A3, DCXR, DOLK, DSC3, DTWD1, ELAVL3, FGF10, FOXQ1, GPR153, GREM1, GSC2, HBA1, HBA2, HBQ1, KISS1R, MCM10, MCM3, MICALL1, MRPL21, MYOD1, NAGA, NANOS1, NID2, NKX6-2, NPY5R, PPP2CB, PTPRR, RASGRF1, RAX, REEP1, RGCC, RSRC1, RTBDN, RWDD2B, SLC34A2, SOX21, SOX8, SULT4A1, SYNDIG1, THOC3, UBE2C, WNT7A, WT1, ZMPSTE24, ZNF454
Column: pone.0077309.s009.xls-chrRCC_vs_Onco-SYMBOL

Genes (24): ATP2A3, BOD1, CDH1, CDK5R2, CTH, CYP2S1, ELAVL3, FDPS, GCAT, MRPL22, NIPA1, NUDT3, PAICS, PKIB, POGZ, PRDM14, PSMC4, RAC3, SEC23IP, SFRP5, SRP54, SSX2IP, TAF13, UBR4
Column: pone.0077309.s010.xls-pRCC_vs_ccRCC-SYMBOL
Caption: in normal kidney. ATP2A3 was hypermethylated in 9/14 (64%) pRCC and unmethylated in ccRCC (**Table S8**)  Genes differentially hypermethylated in pRCC. Column F Mean b-value_meth = mean of b-values from pRCC tumors with hypermethylation only. Column G Delta b-value = difference between mean b-value of pRCC tumors with hypermethylation only and mean b-value of comparison tumor type.(XLS)  Click here for additional data file

Genes (158): ACTG1, ADAM8, ADCY9, ALDH1A3, ALPL, ARHGAP24, ASTN2, ATG4C, ATP1A1, ATP2A3, ATP5IF1, ATP5MC2, AVPR1B, BARD1, BCAN, BIK, BLOC1S2, BRINP3, CA3, CA7, CACNA1G, CALCA, CCDC8, CDH1, CDH13, CDK5R2, CH25H, CIART, CKMT2, CLDN6, CLIC6, CRABP1, CUX2, DGKE, DHX35, DLEC1, DMRT2, DNAJC21, DPYSL5, DRD5, ELAPOR1, ENTPD3, FADS2, FAM120B, FBLIM1, FBXL16, FGF3, FN1, FOXD1, FST, GAL3ST3, GALR1, GAS6, GATA3, GDF10, GLT1D1, GLT8D2, GNG13, GPR3, GRIN2C, GSTM2, GSTP1, GUCY2D, H4C1, H4C11, H4C12, H4C6, HAND1, HCRT, HOXA11, HOXB13, HOXB5, HOXC12, HOXC5, HRAS, IGSF21, ITGA8, ITPKB, KCNIP3, KCNJ10, KCNQ1, KIAA0040, KIRREL2, KRT72, LGMN, LIMK1, LRAT, LRFN5, LSAMP, LSM7, MADCAM1, MAP2K6, MCF2L, MFSD1, MKX, MRPL18, MVD, NDUFA7, NEUROD1, NGFR, NR2F1, NRN1, NUDT3, OLIG2, OTOP2, OTP, OVOL1, OXR1, PALM2AKAP2, PANX2, POU2F3, PPP1R14A, PREX1, PTER, PTGER3, RAMP1, RAMP2, RBFOX1, RBM38, RCN1, RFX6, RHCG, RNF2, RSPH9, SARM1, SCARF2, SCRT2, SCUBE3, SELENON, SEPTIN3, SFRP2, SFRP5, SH3BP2, SHOX2, SLC16A11, SLC16A5, SLC38A4, SNCA, SNX9, ST8SIA5, STUB1, SYF2, SYT11, SYT6, TFAP2A, TGFBR1, TLCD3A, TLE4, TMPRSS2, TNFRSF10C, TNIP2, UBQLN4, VAX1, VMO1, WFDC1, XYLT1, ZNHIT2, ZPR1
Column: pone.0077309.s010.xls-pRCC_vs_chrRCC-SYMBOL

Genes (172): ACOT4, ACTA1, ACTG1, ACTL6B, ADCY1, AEBP1, ALDH1A2, ALDH1A3, ALPL, ATP2A3, ATP5MC2, BACE1, BIK, BNC1, BTBD3, CA7, CALCA, CCDC63, CFAP206, CH25H, CHAT, CHST8, CLIC6, CNTN1, CNTNAP2, COL11A1, COL5A3, COMP, CPNE7, CPT2, CRABP1, CTSF, CUX2, CYP2S1, DEPDC1, DGKE, DLX3, DRD5, DSCAML1, ELAVL3, ENPP5, EYA4, FAM3B, FBXL16, FGF3, FN1, FST, GAL3ST3, GALR1, GAS6, GAS7, GATA3, GCA, GDAP1L1, GDF7, GFRA3, GLT8D2, GNG13, GNG8, GPATCH4, GPR37, GREM1, GRM1, GSC, GSC2, GSTM2, GSTP1, GSX1, H4C11, H4C12, H4C6, HBA1, HBA2, HBQ1, HCN4, HHIP, HHIPL1, HOXA11, HOXB5, HOXD9, HTR4, IRX4, ITPKB, KCNC4, KCNIP3, KIAA1191, LAMA2, LARGE1, LHX5, LIN28A, MADCAM1, MCF2L, MEA1, MKX, MOS, MVD, MYBL2, MYOD1, NES, NEUROD1, NEUROG3, NIPA1, NR2F1, OTOP3, OTP, OXR1, PALM2AKAP2, PANX2, PAX7, PGM2, POU2F3, PRDX1, PRKAR1B, PTGER3, PTK7, RAMP1, RAMP2, RASGRF1, RAX, RBFOX1, RHCG, RPL28, RUNX3, RYK, SALL3, SARAF, SCARF2, SCRT2, SCUBE3, SFRP1, SFRP2, SFRP5, SLC13A5, SLC16A11, SLC32A1, SLC5A7, SLIT3, SMPD3, SNCA, SOX1, SOX17, SPAG17, SPDYA, ST3GAL4, ST8SIA5, STAC, STAT3, STK35, SYT6, TAL1, TERT, TFAP2A, TFAP2C, TIMP3, TLE4, TMPRSS2, TNFRSF10C, TNFRSF1B, TRERF1, TRH, UBQLN4, UTF1, VCPIP1, WDR31, WDR76, WFDC1, WNT7A, ZNF135, ZNF154, ZNF454, ZNF804A, ZSWIM1
Column: pone.0077309.s010.xls-pRCC_vs_Onco-SYMBOL

Genes (299): ABHD8, ACSL6, ADAM23, ADAM33, ADAMTSL5, ADAP2, ADARB2, ADPRH, ALS2CL, ALX4, ANKRD45, ANXA2, ARF5, ARHGEF7, ARNT2, ATOH1, ATP6V1C2, ATRNL1, AXIN1, B4GALNT3, BARHL2, BMP6, BNC1, BRINP2, C1orf21, CABP7, CBLN2, CBS, CCDC181, CCDC68, CCKBR, CCND2, CCNJ, CD164L2, CD44, CD82, CDC16, CDH13, CDKN2B, CFAP52, CHD5, CHL1, CHRNB1, CIB2, CIMAP3, CLPSL2, CLXN, CNTNAP2, COL11A2, COL12A1, CR2, CRABP2, CRISPLD1, CRMP1, CTNNA2, CTNND2, CTSZ, CTXN1, CYP1A1, DAB1, DAW1, DBN1, DEGS2, DKKL1, DNM3, DNTTIP1, DOLPP1, DPYSL4, DSC3, DST, DUSP5, EDNRB, EFNB3, ELL2, EMB, EMILIN2, EPHA8, EPHX4, ERBB4, ESR1, FAM3B, FAM43B, FAM78A, FBXL13, FERD3L, FGF2, FLNC, FLT3, FNDC4, FOXA1, FOXA3, FOXK2, FOXO1, FSCN1, FSTL5, FZD2, GAB2, GALR1, GCNT1, GDF7, GET4, GLB1L, GLS2, GNG8, GOLGA5, GPAT4, GPC5, GPD1L, GPM6A, GPR6, GPR78, GRIA2, GRIK1, GUCY1A2, H2AC8, H2BC3, H3C7, HCN2, HCRTR2, HERC1, HES6, HHAT, HOXA7, HS3ST2, HS3ST3A1, HS3ST3B1, HTR1E, INA, INSM2, IRF8, JAKMIP1, KCNC2, KCNH7, KCNJ6, KCNK17, KCNK6, KCNN2, KCNQ1, KRT19, KRT7, LAD1, LRRC3, LRRC56, MANSC1, MC1R, MCF2L2, MICAL2, MMP14, MRAP2, MREG, MRPL16, MT1H, MTHFD2, NAB1, NALCN, NEBL, NEFM, NELL2, NFATC2, NHEJ1, NHLRC1, NKX6-2, NMNAT3, NPB, ONECUT2, OTUB2, OTULINL, OVOL2, OXTR, PADI2, PARM1, PBX4, PCDHAC1, PCDHB1, PCDHGB7, PDLIM3, PDPN, PDZRN3, PEX5L, PITX3, PLAAT1, PLAU, PLD5, PLLP, PLTP, POU3F2, POU4F1, PPP1CA, PPP1R13L, PPP1R36, PPP2R5A, PRKCB, PRKCE, PROX1, PRSS12, PSEN1, PTGER2, PTGS2, PTPRO, PTPRZ1, PWWP2B, PYGO1, RAB29, RAB34, RAB3B, RAB3C, RALGDS, RBM38, RBP4, RELN, RGS7, RHBDL1, RIMS4, RIPOR1, RND2, RNF182, RNLS, RPL39L, RPUSD1, RTBDN, RXRG, SCD5, SCPEP1, SH3GL3, SIDT1, SIPA1, SKAP1, SLC13A5, SLC16A6, SLC24A3, SLC30A3, SLC34A2, SLC49A4, SLC6A1, SLC6A15, SLC6A4, SLITRK3, SNAI1, SNAI2, SOX2, SPDYA, SST, SSTR1, ST6GALNAC5, ST8SIA1, STAC2, STK24, SULT1A1, SULT4A1, SYK, SYN2, SYT10, TAFA4, TBX20, TBX3, TBXA2R, TCFL5, TESC, TFAP2C, THBS4, TIMP2, TM6SF1, TMC7, TMEM121B, TMEM25, TMEM74, TMEM98, TNFRSF11A, TNFRSF13C, TNFRSF1B, TOMM20L, TRIM58, TSPAN5, TTPA, TUBB2B, TUBB3, UBTD1, UCHL1, UNC5C, VASH1, VGLL2, WASF3, WIF1, WNT2, WNT4, WRAP73, XRCC3, ZBTB8A, ZDHHC1, ZFP28, ZMYND12, ZNF285, ZNF354C, ZNF415, ZNF502, ZNF562, ZNF667, ZNF677, ZPBP
Column: pone.0077309.s007.xls-ccRCC_vs_pRCC-SYMBOL
Caption: species (ROS). In ccRCC, 485 probes from 437 genes were hypermethylated compared to oncocytoma (**Table S5**)  Genes differentially hypermethylated in ccRCC. Column F Mean b-value_meth = mean of b-values from ccRCC tumors with hypermethylation only. Column G Delta b-value = difference between mean b-value of ccRCC tumors with hypermethylation only and mean b-value of comparison tumor type.(XLS)  Click here for additional data file

Genes (399): ACOT12, ACOT4, ACSL6, ACTA1, ACTC1, ADAM23, ADAM33, ADAMTS18, ADAMTS19, ADAP2, ADCY4, ADPRH, ADRB3, ALDH1A2, ALDH1A3, ALKAL1, ALPL, ANK2, ANKRD45, APLP1, ARHGAP24, ASTN2, ATOH1, ATP1A1, ATP6V0C, ATPAF1, AXIN1, B3GNT4, B4GALNT3, BAALC, BARHL2, BCAN, BCL7C, BSG, C14orf132, C1orf21, CA3, CA7, CADPS, CALB1, CALCA, CBLN2, CBX8, CCDC8, CCDC85B, CCKBR, CD302, CD44, CD82, CDH1, CDH13, CDKN2B, CDX2, CHAF1B, CHAT, CHRM2, CIART, CKB, CKMT2, CLDN11, CLDN6, CLPSL2, CLXN, CNTN1, COL12A1, COL14A1, CORIN, CPT1C, CR2, CRABP1, CRABP2, CRISPLD1, CTF1, CTNNA2, CUX2, CYP4X1, CYYR1, DAB1, DDAH2, DGKE, DHH, DHX35, DIRAS1, DKK2, DKK3, DLEC1, DLX3, DLX5, DMRT2, DNAJC21, DOLPP1, DPYSL4, DPYSL5, DRD1, DRD5, DSE, EDN3, EDNRB, ELAPOR1, ENTPD3, ENTR1, EPB41L4B, EPHA2, EPHX4, ERBB4, ERRFI1, EYA4, FADS2, FAM120B, FAM162A, FAM3B, FBLIM1, FBLN5, FBXL13, FBXO16, FEZF2, FGF19, FGF2, FLRT2, FOXD1, FOXF2, FOXO1, FST, FSTL5, FXYD6, GAB2, GABRA2, GAL3ST3, GALNT17, GALR1, GAS6, GAS7, GATA3, GDF10, GDF15, GHSR, GLS2, GLT1D1, GLT8D2, GNA11, GNG13, GPR78, GPR83, GRID2, GRIK1, GRIK3, GRM3, GRM6, GUCY1A2, GUCY2D, H1-5, H2BC26, H2BC3, H2BC9, H3C7, H4C11, H4C12, H4C6, HAND1, HCN2, HCRTR2, HERC1, HLF, HMGA1, HOXA11, HOXA7, HOXB13, HOXB5, HOXB8, HOXC5, HOXD8, HS3ST3A1, HTR1E, HTR4, IGSF21, IMPACT, IRF7, ITGA8, JAKMIP1, JAM3, KCNA4, KCNA6, KCNB2, KCNC4, KCNG1, KCNIP3, KCNJ10, KCNK17, KCNK6, KCNN2, KCNQ1, KDELR1, KIF1A, KIRREL2, KLHL1, KLK7, KMT2C, KRT7, KRT72, LAD1, LAMA2, LBX1, LIMK1, LRAT, LRFN4, LRFN5, LRRC3, LRRN2, LRRTM1, LSAMP, LSM7, MC1R, MCF2L, MCHR2, MEOX2, MEX3B, MFSD1, MIEN1, MKX, MLF1, MMP14, MPP2, MRAP2, MT1E, MTDH, MYO10, MYOCD, NAALAD2, NAB1, NCAM2, NELL1, NELL2, NEUROG1, NFATC2, NFATC2IP, NHLRC1, NKX2-8, NME5, NOTCH3, NPB, NPM2, NSMF, NUP155, OGG1, OLIG2, OPRK1, OTP, OVOL2, OXR1, PAK5, PANX2, PARVA, PCDHB1, PCSK1, PDE1C, PDE9A, PDLIM3, PDX1, PDZRN3, PGR, PHOX2A, PITX3, PLAU, PLAUR, PLEKHO1, PLLP, PLTP, PODN, PODXL2, POU2F3, PPM1F, PPP1R13L, PPP1R14A, PPP1R36, PPP2R1A, PPT2, PRKCE, PRMT8, PTGFR, PTGS2, PYGO1, RAB31, RAB32, RAB36, RAB3B, RAC2, RASGRF2, RBFOX2, RBP1, RBP4, RBP7, REEP1, RGS16, RGS7, RHCG, RIC3, RIPOR1, RPP25, RPS3A, RSPH9, RSPO1, RSPO2, RXRG, SALL3, SARM1, SCARF2, SCRT2, SCUBE3, SELENON, SEMA3F, SEPTIN3, SH3BP2, SH3GL2, SHOX2, SLC13A5, SLC16A11, SLC16A5, SLC24A3, SLC25A15, SLC25A39, SLC27A6, SLC38A4, SLC46A2, SLC6A15, SLC6A4, SLC7A8, SLITRK3, SNAI1, SNAP91, SNCA, SORCS3, SOX11, SRSF7, SSH3, ST8SIA5, STAC2, STEAP4, STK24, STYK1, SULT1A1, SV2A, SYDE1, SYK, SYN2, SYT10, SYT6, TACR3, TBX5, TBXA2R, TDRD5, TF, TGFB1I1, TGFBR1, THRA, TLX2, TMEFF1, TMEM121B, TMEM25, TMEM74, TMPRSS2, TNFRSF10C, TNFRSF10D, TNFRSF11B, TOMM20L, TPM4, TRHDE, TRIM58, TSPAN15, TSPAN5, TSR1, UBE2F, UBE3C, UBTD1, UCHL1, UNC5C, UNC80, VAX1, VGLL2, VMO1, VSX1, WASF3, WFS1, WIF1, WNT2, ZC3H18, ZDHHC1, ZFP28, ZNF285, ZNF415, ZNF471, ZNF502, ZNF562, ZNF577, ZNF615, ZNF667, ZNF681, ZNHIT2, ZPR1, ZSCAN1
Column: pone.0077309.s007.xls-ccRCC_vs_chrRCC-SYMBOL

Genes (414): AACS, ABHD2, ACOT2, ACOT4, ACSL6, ACTA1, ACTL6B, ACTN2, ADAMTS14, ADAMTS18, ADAP2, ADARB2, ADRA1D, ADRB3, ALDH1A2, ALDH1A3, ALPL, AMIGO2, ANKRD45, APLP1, ARF5, ARHGAP24, ARHGEF7, ART5, ATP6V1C2, ATPAF1, AXIN1, B4GALNT3, BAALC, BDKRB2, BMP7, BNC1, BRD4, BRINP2, BTG4, C14orf132, C6orf118, CA7, CABP7, CADPS, CALB1, CALCA, CARTPT, CBLN4, CCDC181, CCDC3, CCKBR, CCND2, CD44, CD82, CD8A, CDC16, CDH8, CDO1, CFAP100, CHAT, CHGB, CHN1, CHRNA3, CIDEA, CILP2, CKB, CLGN, CLPSL2, CNTN1, CNTNAP2, COL12A1, COL14A1, COL5A3, COLEC12, COMP, CPNE7, CR2, CRABP1, CRABP2, CRISPLD1, CSGALNACT2, CTNNA2, CTNND2, CTSF, CTXN1, CUX2, CYP24A1, CYP4X1, CYYR1, DAB1, DBN1, DDX27, DGKE, DHH, DIRAS1, DKK2, DKK3, DLX3, DLX5, DMAP1, DMRT1, DMRT3, DPYS, DPYSL4, DPYSL5, DRD1, DRD5, DSC3, DSCAML1, DUSP4, EBF3, ECE1, EDIL3, EDN3, EDNRB, EMB, EPB41L4B, EPHA10, EPHA8, EPHX4, ERBB4, ERRFI1, EYA4, FAM3B, FBXL13, FBXL16, FERD3L, FEZF2, FGF10, FGF19, FGF2, FGF4, FNDC4, FOXA1, FOXA2, FOXB1, FOXE3, FOXF2, FOXG1, FST, FSTL5, FUT9, FXYD6, FZD10, FZD2, GAB2, GABRA2, GAL3ST3, GALNT4, GALR1, GAS6, GAS7, GATA3, GDF7, GEMIN5, GFRA3, GLP1R, GLT8D2, GNA11, GNG13, GPR37, GPR78, GPR83, GREM1, GRIK1, GRM1, GRM3, GRM6, GSC2, GSX1, GUCY1A2, H2AC16, H2BC26, H2BC3, H3C8, H4C11, H4C12, H4C6, HBA1, HBA2, HBQ1, HCN1, HCN2, HCN4, HCRTR2, HDGF, HHEX, HHIP, HHIPL1, HOXA11, HOXA6, HOXA7, HOXB5, HOXB8, HOXC13, HOXD8, HS3ST3B1, HTR1E, HTR4, IGSF21, IL6ST, INSM2, IRX4, JAM2, JAM3, JPH3, KCNA4, KCNC4, KCNG1, KCNIP3, KCNJ3, KCNJ8, KCNK17, KCNN2, KCNQ1, KCNQ5, KDR, KHDRBS2, KIF17, KIF1A, KMT2C, LAD1, LAMA2, LBX1, LHX1, LHX5, LHX6, LPL, LRFN4, LRFN5, LRRC3, LRRN2, MAP1B, MARK4, MCF2L, MEGF10, MEX3B, MIEN1, MLF1, MRAP2, MSX2, MTERF1, MTF1, MVD, MYO10, MYOCD, MYOD1, NAALAD2, NEFM, NELL1, NELL2, NEUROD1, NEUROG3, NFASC, NKX2-8, NKX6-2, NOG, NPY5R, NSG1, NSMF, NT5C1A, ONECUT2, OTOP3, OTP, OXCT1, OXR1, P2RY1, PAK2, PAK5, PANX2, PARVA, PAX7, PCDHGB4, PCSK1, PDE9A, PDZRN3, PENK, PEX5L, PGR, PHOX2A, POU2F3, POU4F1, PPM1F, PPP1R36, PPP2R1B, PRKAR1B, PRKCB, PRKCE, PRKRA, PTGER2, PTGS2, PTPRN, PTPRZ1, PXDN, PYGO1, RAB32, RAB3B, RAB3C, RASGRF2, RASL12, RAX, RBP1, RBP4, RGCC, RGS16, RHCG, RIC3, RIMS4, RIPOR1, RNF220, RPP25, RPRM, RSPO2, RTBDN, RWDD2B, RXRG, RYR1, SALL3, SCARF2, SCNN1B, SCRT2, SCUBE3, SEMA3F, SFRP1, SFRP2, SFRP5, SH3GL2, SH3GL3, SIM2, SIX3, SIX6, SLC13A5, SLC16A11, SLC18A2, SLC18A3, SLC25A15, SLC25A39, SLC27A6, SLC2A14, SLC34A2, SLC43A1, SLC49A4, SLC5A7, SLC6A7, SLC9A3, SMPD3, SNAP91, SNCA, SOX1, SOX11, SOX17, SOX2, SOX21, SOX8, SPDYA, SPSB4, SSH3, ST3GAL4, ST6GALNAC5, ST8SIA5, STAC2, STAT3, STBD1, STK24, SULT4A1, SV2A, SYT10, SYT6, SYT9, TAFA2, TAL1, TBX1, TBX20, TBXA2R, TCF7L1, TCFL5, TEKT1, TERT, TFAP2C, THOC3, TLX3, TMC7, TMEM25, TMEM255B, TMEM74, TMPRSS2, TNFRSF10C, TNFRSF10D, TNFRSF11A, TNFRSF1B, TOMM20L, TONSL, TSPAN15, TSPAN5, TSPEAR, TUBB2B, UBE2F, UCHL1, UHMK1, UNC5A, UNC5C, UTF1, VCPIP1, WFS1, ZFP28, ZFP41, ZNF135, ZNF154, ZNF415, ZNF454, ZNF471, ZNF551, ZNF560, ZNF569, ZNF641, ZNF667, ZNF677, ZSCAN18
Column: pone.0077309.s007.xls-ccRCC_vs_Onco-SYMBOL

Genes (8): CXCR5, DNAI2, FZR1, HOXB1, MYOZ1, PKDREJ, SHOC1, VSTM2L
Column: pone.0077309.s012.xls-All_RCC_vs_NRP-SYMBOL
Caption: within a CpG island and 11 of these within 1 kb of the TSS (**Table S10**)  Genes hypomethylated in renal tumors compared to NRP. Column F Mean b-value_meth = mean of b-values from tumors with hypomethylation only. Column G Delta b-value = difference between mean b-value of tumors with hypomethylation only and mean b-value of 4 NRP.(XLS)  Click here for additional data file

Genes (7): CMTM1, CXCR5, H2BC12L, KANSL1, NACA2, PKDREJ, TKTL2
Column: pone.0077309.s012.xls-ccRCC_vs_NRP-SYMBOL

Genes (6): ATP2A3, BCAN, CHODL, GRIK1, OXR1, ZNF177
Column: pone.0077309.s004.doc-0-Gene_name
Caption: used and the size of the amplicon for each gene analyzed are given in **Table S2**  Primer and probe data. Information on the CpG loci interrogated for each gene. Gene name, accession number and chromosomal location according to NCBI; Infinium probe ID; primer and probe sequences given 5′-3′, Y and R indicate degenerate T or C in forward and reverse primer respectively; amplicon size in base pairs.(DOC)  Click here for additional data file

Genes (285): ABHD2, ABTB3, ACADM, ACTL6B, ADAM8, ADARB2, ADRB2, AGBL5, AK4, ALDOC, ALS2CL, AMIGO2, ANGPTL4, ARPC5, ART5, ATF6B, ATOH1, ATP8A1, B4GALNT3, BFAR, BMAL1, BRD8, C5orf15, CAD, CALCA, CALHM2, CAND1, CAV1, CAVIN3, CBFA2T2, CBS, CCDC125, CCDC181, CCDC32, CCDC85B, CD200, CD302, CDH13, CDHR1, CDK5R2, CDKN2A, CDKN2B, CDO1, CERK, CFAP36, CHODL, CHP2, CLPTM1L, CLUL1, CNMD, CNTN1, CNTNAP2, COL12A1, COL14A1, CREB1, CYLD, CYTL1, DAB2IP, DCTPP1, DDX27, DEGS2, DHX34, DISC1, DLX2, DNAH9, DNM1, DOC2A, DPP8, DUS2, EDNRB, EFNA5, EHHADH, ELAVL1, ELL2, EOGT, ESAM, EYA2, FAAP24, FAM221A, FANCL, FBP1, FKBP2, FLI1, FLT4, FN1, FUT4, FXYD6, GAB2, GALNT14, GCFC2, GJA4, GLDC, GLS2, GON4L, GOSR1, GPER1, GPR135, GPR150, GPX1, GPX7, GRID2, GSTP1, GYPC, H1-2, H2AC14, H3C11, H3C12, HAND1, HAPSTR1, HHAT, HLA-F, HOXC8, HPCAL1, HTR1B, ICAM1, IGSF9, IRX5, ISL1, ISOC2, KCNH7, KDR, KIRREL2, LAMC3, LEF1, LEMD3, LENG1, MANSC1, MAP2K6, MAPK8IP1, MC1R, MEGF10, MEIS3, MELTF, MFAP1, MGMT, MMP17, MORN4, MPZL3, MREG, MRPL18, MSMO1, MSTO1, MYO10, MYOD1, NDUFA5, NEFH, NKX6-1, NMNAT2, NPB, NR2F1, NSG1, NTN3, NTSR2, NUMB, OLIG2, OTULINL, OXCT1, PAICS, PANK4, PBX4, PCDH8, PCDHGB4, PDLIM1, PDLIM2, PDX1, PDXK, PENK, PER1, PEX14, PHLDA2, PHOSPHO1, PLAUR, PMM1, POM121, POU4F3, PPM1F, PPP1CA, PPWD1, PRKCH, PSD3, PSMC6, PTK7, PTPRN, PTX3, PXDC1, RAB33B, RAMP1, RAP1GAP, RASSF5, RBM19, RBM38, RGS2, RHBDL1, RNASEH2C, RNF121, RNF220, RNLS, RNPEPL1, RPL38, RPP25, SARAF, SCD5, SCGB3A1, SCLY, SCPEP1, SHCBP1, SIPA1, SIRT5, SLC18A3, SLC27A3, SLC2A6, SLC46A3, SLITRK1, SMPD3, SNRNP200, SPAG17, SPNS1, SRP54, SRSF10, SSTR4, ST3GAL6, ST8SIA1, ST8SIA4, STEAP4, STUB1, SYK, SYNE1, SYNGR2, SYPL1, TACC1, TACR3, TBX20, TCFL5, THNSL2, THSD1, TIMP2, TINCR, TLE4, TLL1, TMEM101, TMEM106A, TMEM176B, TMEM41A, TMEM42, TNFRSF10A, TNFSF9, TRERF1, TRIM32, TRIM4, TSPAN5, TSPEAR, TTPA, TUBGCP5, TYMP, UBE2C, UBXN10, USPL1, VCPIP1, VGLL2, VMO1, WDR31, WDTC1, ZC3H10, ZFP82, ZFPM1, ZNF114, ZNF177, ZNF236, ZNF32, ZNF331, ZNF33B, ZNF467, ZNF493, ZNF540, ZNF560, ZNF562, ZNF563, ZNF569, ZNF571, ZNF638, ZNF677, ZPBP, ZSCAN12, ZSCAN18, ZSWIM1
Column: pone.0077309.s005.xls-All_RCC_vs_NRP-SYMBOL
Caption: hypermethylation within the tumor group. We then examined each tumor subtype separately against NRP (**Table S3**)  Genes hypermethylated in renal tumors compared to NRP. Column F Mean b-value_meth = mean of b-values from tumors with hypermethylation only. Column G Delta b-value = difference between mean b-value of tumors with hypermethylation only and mean b-value of 4 NRP.(XLS)  Click here for additional data file

Genes (189): ABHD2, ABTB3, ACADM, ACOT4, ACTL6B, ADCY1, ALDOC, ALKAL1, ALX1, AMIGO2, ANXA6, AXIN1, BARHL1, BMP4, CA3, CACNA1G, CALCA, CALHM2, CAVIN3, CBLN2, CDH13, CDKN2A, CDO1, CENPA, CHGB, CHODL, CHP2, CLVS1, CLXN, CNIH2, CNMD, CNTNAP2, COL14A1, CRISPLD1, CTSL, CYTL1, CYYR1, DAB2IP, DDT, DEPDC1, DNAH9, DRD5, DSC3, DSE, DUS2, EDNRB, EFNB3, EPHA8, EYA2, FBXO39, FERD3L, FLT4, FOXI2, FXYD6, GALR1, GAS2L1, GPR12, GPR135, GPR78, GRID2, GRIK1, GRIK3, GRM6, H1-2, HAND1, HCN1, HHAT, HOXD10, HOXD8, HPCAL1, HTR1B, IGSF9, IRX4, ISL1, ISOC2, JAKMIP1, KCNN2, KDR, KHDRBS2, KIRREL2, KLF14, LAMC3, MC1R, MEIS3, MOS, MREG, MSMO1, MSTO1, MYOD1, NAALAD2, NCAM2, NEFH, NEFM, NPB, NR2F1, NTSR2, OGG1, OLIG2, ONECUT2, OPRK1, OTOP3, OXCT1, P2RY1, PANK4, PCDH8, PCDHAC1, PCDHB13, PCDHB2, PCDHGB4, PCTP, PENK, PEX14, PHOSPHO1, PITX3, PLD5, POU4F3, PPP2R1B, PRAC1, PTPRN, PXDC1, RASGRF2, RBM38, RFX4, RGS7, RHBDL1, RNASEH2C, RNF220, RPP25, SCRT2, SIPA1, SLC18A3, SLC27A3, SLC27A6, SLC2A6, SLC46A3, SLC5A7, SLC7A10, SLC9A3, SLITRK1, SMPD3, SNAP91, SOX11, SPAG6, SST, SSTR4, ST3GAL6, ST8SIA1, SYDE1, SYK, SYT10, TACR3, TACSTD2, TBX20, TBX5, THNSL2, THSD1, TINCR, TIRAP, TLX3, TMEM132D, TMEM42, TRIM32, TRIM58, TUBGCP5, TWIST1, TYMP, UBTD1, VCPIP1, VGLL2, VWC2, WDTC1, WFDC1, WNT2, ZFP28, ZFP82, ZNF134, ZNF177, ZNF211, ZNF300, ZNF454, ZNF493, ZNF540, ZNF560, ZNF562, ZNF563, ZNF569, ZNF677, ZNF875, ZSCAN18
Column: pone.0077309.s005.xls-ccRCC_vs_NRP-SYMBOL

Genes (86): ACADM, ACSF2, ACTA1, AEBP1, ALDH1A3, ARPC5, ATF6B, ATP2A3, ATP5MC2, BCAN, BMAL1, BRD8, C5orf15, CA3, CALCA, CAND1, CAPS2, CCDC81, CD302, CDH13, CDK5R2, CFAP36, CNFN, CNTN1, CPT2, CREB1, DCTPP1, DRD5, DYRK3, FANCL, FGF3, FKBP2, FLI1, FOXI2, GALR1, GCFC2, GON4L, H2AC14, HAND2, ICAM4, ISL1, ITGA8, ITPKB, KCTD9, MAPK8IP1, MMP2, MPZL3, MTARC1, NDUFA7, NTSR1, NUMB, OLIG2, OTOP1, OTOP2, PENK, POU4F3, PRPF31, PSMC6, PTK7, PTX3, RASSF5, RBM19, RCN1, RGS16, RPL38, RUNX3, SCUBE3, SPAG17, STUB1, TACR3, TBX20, THNSL2, TLE4, TMEM80, TNFRSF1B, TOX2, TRIM4, TSPEAR, TWIST1, USPL1, UTF1, WDR31, XYLT1, ZFP82, ZNF571, ZSWIM1
Column: pone.0077309.s005.xls-pRCC_vs_NRP-SYMBOL

Genes (42): ABHD2, ALKAL1, BASP1, CALCA, CERK, CLUL1, COL1A2, CREB1, CYB561A3, DISC1, DRD2, EHD2, ELAVL1, FZD2, GAL, GFOD1, HOXD9, INSM2, KCNH3, LAMC3, LPL, MELTF, NAPB, POM121, PPM1F, PTGS2, PTPRO, PTPRR, RNASEH2C, RNPEPL1, SCGN, SLITRK1, ST8SIA4, SYNGR2, TLE6, TNFRSF13C, UBXN10, ZNF177, ZNF467, ZNF493, ZNF560, ZNF638
Column: pone.0077309.s005.xls-chrRCC_vs_NRP-SYMBOL

Genes (108): ABCC8, ADAM11, ADD2, ADSS1, AMDHD2, ATOH1, B4GALNT4, CAD, CAV1, CCNG1, CD200, CD302, CFAP36, CHD5, CHFR, CLUL1, CNIH2, COA7, COL1A1, CORIN, CPT1C, CSMD3, CYLD, DDX56, DDX60, DLX5, DRD2, EBF1, EHD2, EIF4G1, ELAPOR1, FEZF2, FOXG1, GCAT, GFOD1, GJB3, GRB10, GREM1, GRIN2A, GRIN2C, GRIN3A, H3C12, H4C4, HIC1, HMG20B, HOXB13, HOXC12, HPDL, ICAM4, IMPDH1, ITGA11, JPH1, KCNH7, LAMC3, LIMK1, LOXL4, MAFK, MBTPS1, MEIS3, MELTF, MICALL2, NAGS, NPB, NPTN, PDX1, PEX14, PFDN6, PHOX2B, PLAU, PMM1, POM121, PPM1F, PPP1R13B, PPP1R14A, PRKCH, PTK6, PTPDC1, PYCARD, RAB31, REEP2, RFX4, RGS19, RPLP2, SCGN, SEC24B, SLC22A16, SLC2A6, SNCB, SSBP4, SYNE1, TBXA2R, TESC, THBS2, TM6SF1, TMBIM1, TMEFF2, TMEM106A, TMEM14A, TMEM248, TRIM59, TTC4, TWIST1, ULBP1, VAX2, VGLL2, VSX2, ZMYND12, ZNF354C
Column: pone.0077309.s005.xls-Onco_vs_NRP-SYMBOL

Paper: PMC3811999
